Paper: PMC10663594
Source: Rummagene, which extracts columns of genes from supplementary tables. Genes are given as human symbols even where the study used another organism, and not in the table's order.

Column: 41467_2023_43333_MOESM9_ESM.xlsx-SuppFig14-Plate
Caption: Source data
Genes (6): EXOSC6 EXOSC8 EXOSC10 EXOSC2 EXOSC1 EXOSC9
